Paper: PMC12316844
Source: Rummagene, which extracts columns of genes from supplementary tables. Genes are given as human symbols even where the study used another organism, and not in the table's order.

Column: 41598_2025_Article_13616.nxml-Table_4-Unnamed_0; 41598_2025_Article_13616.nxml-Table_5-Unnamed_0
Genes (10): F10 F2 F9 F5 ATP5PF F7 F12 F8 F3 F11
